Paper: PMC10850187
Gene lists read by software from the paper's tables and supplementary files (Rummagene). Names were converted to human gene symbols, whatever the organism studied; row order is not kept.

Column: 11356_2023_31774_MOESM1_ESM.docx-1-Gene_symbol
Genes (218): FAM131C, DEFA3, B2M, ADAMTSL5, CHAD, MT-ND5, H2AC6, DMTN, TIMP1, CD68, S100A12, CFD, PCOLCE, TUBB1, CRYBB3, GYPC, PIF1, OTOR, OR5C1, UBL4A, HSD3B7, TLN1, FLNA, LOC124903734, TCL1B, YBX1, H2BC21, RGN, LCN1, SNAI3, RNASE2, HOXA13, TRIM58, TCF15, WASF2, ROM1, GP9, H2AC21, MT-ND4L, CFL1, MT-CYB, SOX15, SLC6A8, CXCL5, TAGLN2, MT-ND3, TEX53, TRNP1, S100A11, CRB3, H2BC11, HEMGN, IFITM2, ITGA2B, OTUD6A, ASCC2, KRT1, KRT26, MT-CO3, RNF10, SLC14A1, GPR25, C1orf232, CTSG, OR4F29, PRODH2, PTGDR2, HCAR2, TENT5C, MT-ATP8, MT-ND1, P2RX2, KLHL40, ATP6V0C, H3C10, SPATA31C2, KCNK1, KLF18, PGRMC1, MYD88, HDGFL1, WDR26, BCL6B, LOC105371253, ANGPTL7, CD14, NXPH4, OR2W3, APOA4, MYL9, MUC15, PTGER1, PHOSPHO1, LOC124903470, DCAF12, LOC124903767, OPTN, MXI1, JUNB, TYROBP, OR13C8, FCER1G, FBXO7, MT-ND6, H4C12, CAVIN2, NRGN, PF4V1, TGFB1, MT-CO2, TMEM125, H3Y1, CLU, STRADB, S100A9, OR4D11, SMIM1, YOD1, RAMP3, PF4, SDHAF1, PPBP, ARHGDIB, BEX3, SPARC, TREML1, CCNI, MBNL3, FOS, TBATA, PYCARD, MT-ATP6, AQP8, VCF1, C19orf73, FERD3L, GPRIN1, LDHAL6B, CACNG6, FOXO4, CAMP, CYP4A11, PDIA2, GPR85, CTSA, MT-CO1, DUSP1, PRKACG, CD74, LRRC26, MT-ND4, PRR15, GABARAPL2, FURIN, BOLA1, FBLL1, RGS2, FCGR3B, FPR1, CEBPD, YBX3, FCN1, SUMO4, FOLR2, ZG16, GSPT1, FKBP8, HBG2, PLPP2, P2RY13, CDCP2, G0S2, OR4D5, CRYBA2, GAL3ST3, ACTRT2, TMDD1, LCN2, CNPPD1, HCRT, CYP2A7, IFITM3, LOC107987269, FRAT2, GNG11, GPRC5D, BHLHA15, RUNDC3A, SRPK3, PHOX2A, LOC124902211, SRGN, LOC105375107, CLDN5, TLE7, SHISA8, TNFSF9, RGS18, SNCA, OR3A1, CMTM5, LOC107984890, SRXN1, SLITRK5, ALAS2, MT-ND2, LOC101060341, H2AC11, EIF1B, CFP, ADIPOR1, DYNLT4, TP53AIP1, MIMS2, NR4A2, SOWAHB, TMSB4X, S100A8
